Paper: PMC12440274 (part 1 of 2)
Source: Rummagene, which extracts columns of genes from supplementary tables. Genes are given as human symbols even where the study used another organism, and not in the table's order.

Column: IJMM-56-5-05630-Supplementary_Data3.xlsx-drug_targets_for_Baicalin-Table_SII_Drugs_and_disease_targets
Genes (57): UGT1A1, METTL3, MAPK14, TLR2, SCNN1A, TYR, ALOX5, TNFRSF11B, EIF2AK2, TGFB1, KDM1A, BAX, SOD1, ADORA2A, JAK2, CDKN2A, FN1, MAP2K7, IL17A, CASP9, EGFR, IL6, NR1H3, NR3C1, PPARG, AKT1, GUSB, MAPK1, NFKB1, CYP1A1, NEU1, CS, STAT3, IL1B, IL2, HKDC1, TNF, DKK1, FGF2, SMAD3, CYP1A2, CAMK2G, SOST, ZHX2, SMAD2, BCL2, CASP3, PIK3CA, MMP9, FABP1, DEPP1, PTGS2, TLR4, NOD2, FOXP3, GSK3B, AR

Column: IJMM-56-5-05630-Supplementary_Data3.xlsx-therapeutic_targets_for_PCOS-DrugBank
Genes (32): GPD1, SLC22A3, CYP2C9, ETFDH, SRD5A2, SRD5A1, ACACB, AKR1D1, ABCC2, ALB, CYP19A1, UGT2B7, ABCB1, CYP2C8, CYP2C19, CYP2A6, CYP3A7, UGT1A1, SLC22A1, SHBG, SLC22A2, STS, CYP3A5, CYP3A4, ESR1, PGR, SLC29A4, CYP2B6, PRKAB1, SRD5A3, AR, SLC47A2

Column: IJMM-56-5-05630-Supplementary_Data3.xlsx-therapeutic_targets_for_PCOS-GeneCards
Genes (1142): IL2, WDR35, WDR73, PRKN, PDGFRA, HLA-DRB1, FN1, KCNQ1, MUTYH, COLQ, RYR1, ADCY6, FANCA, EIF2B3, RET, RPS6KA3, AP3B1, PDZD7, PEX16, RLIG1, UGT1A7, LPL, LHCGR, DNAJB11, ATM, GATA3, SAMD9L, IL10, BBIP1, KCNE1, GDF6, ZIC3, AKR1C3, PRKDC, CDKN1C, STAG3, ALG14, RBP4, SOX3, NR3C2, GLI3, SLC6A8, BCS1L, ERBB3, WNT4, TH, LOX, GLIS2, WHRN, DNAJC30, MSH2, SLC25A4, AGT, NF2, FANCG, SCN1A, DVL3, KCNE3, VDR, HOXB13, IL1RN, UNG, TAFAZZIN, SDHD, MMACHC, CLCN5, COLEC11, MAGI2, MT-CO3, ADIPOQ, ARID1A, GJA1, GMPPA, CHRNB1, CEBPA, CPLANE1, MMP9, INVS, SYNGAP1, ARX, SRD5A2, SEMA3E, AFG2A, HGSNAT, TOE1, AR, ZNF469, TYR, DOCK6, SMAD2, RETN, FAT4, CHRND, ALB, SLC52A3, DCTN1, NSD1, CALM2, KLHL3, SH2D1A, ALG5, IDUA, SKIC2, TTC21B, MYH9, THADA, SCN9A, SHANK3, IDH1, APOL1, EARS2, RELN, ADAMTS2, BICC1, MYH6, PRKAG2, IL1B, SIX2, HDAC8, UNC13D, TUG1, FRAS1, COL3A1, ERCC6L2, TUBB3, FGF23, GLE1, EP300, DOK7, WFS1, KAT6B, IDS, SMARCE1, MSX1, NBAS, NDUFA10, IFT172, TCOF1, BRCA2, BAZ1B, EGFR, DRD2, SCN10A, SGSH, DCDC2, STIM1, SOX11, BMP7, PEX12, TREX1, IFNG, KIAA0753, ABL1, MEF2C, IFT43, PPP1CB, NBN, CLU, APPL1, SOS1, WDPCP, PRF1, KIAA0586, CDH23, COL4A4, MAF, CDKL5, ATRIP, CUL3, RNASEH2B, ERCC6, HDAC4, PIK3CA, CEP104, TBX3, MVK, COL1A1, JUN, ROR2, WIPF1, SLC7A9, PCDH15, MAGEL2, USH1G, EDAR, GLIS3, NPHS1, PEX10, IL4, SOD1, MAPK3, KCNE5, FBXL4, GH1, RAD50, INHA, TFAP2A, B9D1, ATR, RAF1, SCO2, EVC, KRAS, DNAH8, STAR, PRKD1, CHD7, RECQL, ITGA8, MSH3, GPC3, PDSS2, HS6ST1, CEP164, CYP1B1, TRPV4, DGKE, GRIN2A, NAMPT, RAD51B, SCN3B, NDN, NOTCH2, TCF7L2, ZEB2, SDHB, GAMT, PON1, IL17A, PTPRO, HPS6, AKT2, MAP2K2, BRD4, FST, TTR, NFU1, CDC25A, LIMK1, CHN1, SLC12A3, WNK1, FOXG1, TTC7A, POMT1, PIGW, GPC4, NIPBL, AAAS, ADAMTS13, PEX7, VPS13B, AKT3, SMC1A, SDHAF2, KCNJ11, SLC19A3, SDCCAG8, DNMT3B, SERPINE1, SLC26A4, TACR3, ALG1, FASLG, FLNA, TMEM107, MAPKBP1, SUFU, AMHR2, HELLS, MT-CO1, SEC23B, CDK4, COQ2, HYLS1, TFAP2B, ANOS1, DKC1, SLC35A3, OFD1, EDN1, PEX6, EGF, GANAB, OTC, PEX13, CCND2, LRIG2, DGUOK, AIP, JAG1, HOXA13, SBDS, PAX8, DNA2, NEK9, ZBTB24, VCAN, COX10, NPHP1, RRAS, GNRHR, KPTN, NDUFS3, PTPN11, MYO7A, PRDM5, PLA2G6, NDUFS4, CASP10, SATB2, FGFR3, NOBOX, HRAS, CHAT, CIB2, ACTA2, MID1, ALMS1, WNK4, UGT1A9, NFIX, ATP7B, ERCC1, CACNB2, GRIN2B, KDR, HAX1, ALG8, WWOX, COMT, KITLG, LEP, DGCR6, KCNH2, MDM2, LDHA, FGF2, RAD51, HSD3B2, ANKS6, KDM6A, EPHX1, WASHC5, HMGA2, HIF1A, MT-ND1, LDLR, AKT1, PRKCSH, SLCO1B1, EFEMP2, COQ4, DKK3, RAB3GAP1, CUL4B, TBX1, JAK3, DTNBP1, IFT80, MT-CYB, KATNIP, MMP14, POLD1, GCK, RB1, MNX1, FANCD2, RUNX1, MYCN, CPAP, STAT5B, SMC3, NSD2, BBS2, OBSL1, CYP24A1, KLLN, SLC6A3, TAC3, CUBN, MT-ATP8, RNF43, GLI1, APC, SMAD3, KCNJ1, GATA2, DYNC2H1, CREBBP, B9D2, DYNC2I1, BRIP1, IFIH1, GRHPR, RAB3GAP2, WT1, PKD1L1, KIF7, GDF9, NDUFV1, NF1, PEX3, SNAP29, ARL13B, BDNF, ADA2, CASR, IFT81, MUC1, CTLA4, SOX10, CEP290, POLR1C, POR, DCAF17, EVC2, BBS1, KCNJ10, PACS1, PALB2, GNAS, EPCAM, FBLN5, HPRT1, TTC8, CBL, PSMB8, CFI, NR2E3, RNASEH2C, ACTN4, SIL1, AKAP9, DROSHA, XPC, TRAP1, BRCA1, BARD1, CUL7, ATP7A, TBL1XR1, IFT27, TREM2, ERCC3, TMEM67, IL18, ARVCF, BUD23, NR2F2, CASP3, GLA, SLC17A5, DYNC2I2, GATA6, FAM13A, NR0B1, PANK2, SERPINA1, SAMD9, STXBP2, EMP2, PCNA, JAK2, SLC3A1, ADNP, SLC2A1, FANCF, F5, NRAS, STXBP1, FMR1, NOTCH3, NOS3, LRP2, ADA, MLH3, AIRE, DNMT1, CD8A, CASP8, CYP17A1, DHH, CLCNKB, DOCK8, PDX1, MTOR, TP53, SIX5, HPSE2, TERT, SLC12A2, AICDA, AGTR1, NDUFAF2, BBS9, GNS, SEC61A1, SMARCB1, LAMA5, NDUFS7, RASA1, NAA10, F2, HPS4, AGPAT2, MECP2, SDHC, CDKN1B, RUNX2, SCN4B, CDC42, DIAPH1, XPNPEP3, PCNT, TYMP, RAD51C, CDH1, POT1, FANCL, HBB, LZTFL1, PMS2, PTCH1, B3GALNT2, GPD1L, ERCC8, TBX5, ERBB4, COQ9, CYLD, DYNC1H1, TGFB1, RAD21, RANBP2, DICER1, GJB2, PIK3CB, CTNNB1, BMP15, INSR, FKRP, MMP2, ATP6V0A2, IGF2, SCLT1, UBE3B, CLRN1, CCNE1, DHCR7, SPTAN1, FGFR1, LIG4, KCNJ2, LZTR1, MUC16, HOXA11, LMNA, SOX17, KCNJ8, PLOD1, FOXRED1, CYP11A1, FAS, CSPP1, DIS3L2, BBS4, ABCC9, CD40, DSP, GATA4, PGAP3, CDH2, PHGDH, SNRPN, SETD2, TINF2, MEN1, MKS1, IFT54, MTRR, AHDC1, HCN4, IFT88, ELN, DYRK1A, HAMP, CD4, GHRL, SLMAP, RPGRIP1L, ATP8A2, SOX2, FANCC, NOTCH1, ST3GAL5, FGFR2, FBN1, MLH1, FGF10, CACNA2D1, FREM2, BSND, LMX1B, COL5A2, SMARCAL1, RPL11, COPA, NOG, MYO5A, ESS2, SAMHD1, HBA2, SLC2A4, DDX41, CDKN2A, CD27, CHRNE, TNXB, TBCE, MAX, MKKS, SIX1, ALDH18A1, IRS1, APP, CDC73, ITGA3, HPS1, VPS45, ABHD5, KCNE2, FLCN, MED12, PKD1, RYR2, ACE, EZH2, NDUFS1, IGF1R, DZIP1L, PAFAH1B1, RUVBL1, ACTC1, KIF14, COL4A5, PMM2, CFAP418, SLC12A1, SRCAP, PIK3CG, MYO1E, CAV1, CC2D2A, SHH, NGF, ACTB, SGPL1, BMP4, SMAD4, NPPA, MSH6, BBS7, TK2, ENG, MAPK1, NKX2-5, PROKR2, B3GALT6, HFE, CAPN10, DHFR, WNT7A, DSTYK, LRRC56, ANTXR2, UMOD, AFF2, GATM, PDE6D, XIAP, SCNN1B, TCTN2, SHOC2, PGR, RTEL1, TRDN, SCN2A, PKD2L1, SMARCA2, GREB1L, CFAP410, MTHFR, DLD, ABCC8, FH, RECQL4, LRP6, PRICKLE2, MED13L, GFPT1, NEK8, SLX4, UBE3A, CYP11B1, SST, PARN, TCTN3, IGFBP1, NDUFAF5, ARHGDIA, MPV17, BLK, USP7, PRPS1, RMND1, COL4A1, AXDND1, PIBF1, BMP2, SYP, TGFBR2, XRCC2, AHI1, IFT74, MLPH, TMEM138, ROBO2, FBN2, TTN, UGT1A8, FSHB, NR5A1, OXTR, ATP13A2, CEL, CHEK1, ZNF423, KISS1, DENND1A, GTF2IRD1, USH2A, SRC, PKP2, CCDC40, SCN1B, PRKAR1A, TYROBP, SARS2, WAS, BBS12, IFT140, RBBP8, AFP, PTH, LHB, SUCLA2, USH1C, TMEM237, CBS, YY1, IGFBP3, CCL2, CEP152, PHOX2B, FGF8, COQ6, VHL, C11orf65, CXCL8, POLE, STK11, HNF1A, ARMC9, SDHA, POMT2, NPHP3, GALNS, CNNM4, LYST, NSDHL, THBD, SOS2, MAP3K1, CRB2, SLC2A10, CST3, ITPR1, SUCLG1, PAX3, GRIP1, LIFR, FKTN, TMEM127, PMS1, PEX1, CALM3, TMEM216, EHMT1, IL2RA, WDR19, RIT1, SHOX, GNRH1, NEUROD1, FIG4, CAV3, LAMP2, SCNN1G, GNAQ, PPARGC1A, NR3C1, CTC1, OTX2, DMD, BRAF, GAA, PPARG, AP1S2, BBS5, GATAD1, BBS10, TXNDC15, MRPS22, NEU1, COL2A1, COL4A3, NOD2, SREBF1, TSHR, MAPT, MITF, SLC52A2, ZMPSTE24, IGFBP2, RAD51D, PEX26, REN, PROK2, CHEK2, MEFV, L1CAM, PIK3CD, CAVIN1, POMC, CHRM3, SMO, ANKRD11, HDAC6, ABCB4, STAT1, RAI1, CLIP2, HNF1B, BLM, FKBP10, LEPR, EIF2AK3, MAOA, NTHL1, SPRED1, MRAS, NLRC4, UGT1A1, RAB23, SCNN1A, SLC16A2, TP63, RAPSN, HSD17B4, CEP41, FANCB, MT-ATP6, SMAD6, CACNA1C, CYP21A2, CD2AP, SCARB2, CYP19A1, EDNRA, PLOD2, ERBB2, VLDLR, FOXC1, WNT10A, FOXC2, NEK1, CXCR4, C3, BUB1B, PKD2, SLC37A4, RAG1, CHD8, GNA11, COQ8B, IRF6, NPHS2, PIK3R2, ALPL, UGT1A4, ZFPM2, BAP1, INF2, UGT1A6, NRXN1, GPHN, SURF1, AFF4, ABHD12, FOXL2, FLNB, CRP, SP110, PLIN1, GP1BB, RNASEH2A, ADAR, ITGB3, RRM2B, SRA1, PNPLA6, PAX4, SOX9, ESCO2, PDHA1, FREM1, IFT122, INS, PSAP, CCND1, CRH, SRD5A1, MYBPC3, PHF6, MYH11, ARL6, LIPE, SCN5A, FLT1, FOXP3, SHBG, CDK12, ADGRV1, IGFBP4, CFH, H6PD, PBX1, ALK, MAP2K1, GTF2I, AQP2, ASTN2, DVL1, WNT5A, IL1A, TRPC6, RAG2, NPHP4, KIT, EPO, PPM1D, INPP5E, ARL3, SALL1, SEC63, MBD5, CYS1, NELFA, KAT6A, APOB, CSF3, OCRL, ERCC2, GHR, STAT3, TGFBR1, KIF1A, DES, AMH, ANLN, ESR2, HLA-B, TRPM4, PKHD1, GBA1, NKX2-1, KCND3, RASA2, BCL2, POLG, LRP5, MYC, KCNJ5, COL5A1, NTRK1, PAX2, MET, HPS3, AVP, FANCE, WRN, MYH14, TNF, CHRNG, IFT56, TCTN1, KANSL1, PTEN, SLC25A15, TNNI3, CLCNKA, RSPO1, TMEM231, PIK3R1, CNTNAP2, PIGQ, C2CD3, MT-CO2, AVPR2, MPZ, LAMB2, PLAT, EYA1, ANK2, PRKG1, HSPG2, VWF, PEX2, FTO, FOXE1, ALG9, TGFB2, FOS, PYCR1, UGT1A3, ESR1, GLI2, GALT, CP, CTCF, ENPP1, PLCG2, CALM1, LTBP4, RBM8A, IL6ST, AXIN2, ZDHHC24, AGXT, BMPR1A, SNTA1, SH2B1, MSR1, LRPPRC, FANCI, FANCM, GLB1, HOGA1, ERCC5, CRLF1, FSHR, DNAH5, NAGLU, ALDH3A2, AOPEP, RNF168, TBC1D24, PRKACA, NTRK2, GREM1, HPS5, KMT2D, CFTR, PREPL, LEMD3, MRE11, SRY, CEP83, MYH7, SKIC3, NFKB1, SMARCA4, EIF2B5, UGT1A10, CGA, DCLRE1C, ERCC4, PITX2, CFB, IQCB1, APOA1, TGFB3, PEX5, EIF2B2, IL6, VEGFA, DDX11, HNF4A, SLC34A1, FLVCR1, ACVR2B, CD40LG, TRIM32, XPA, TSC2, EDNRB, IRS2, PRICKLE1, MYLK, TBX4, PAX6, BSCL2, IGF1, BLOC1S6, SPG21, TLR4, DGCR2, IER3IP1, CHRNA1, APOE, SELENON, TSC1, PPP2R5D, CEP120, NLRP3, DNAI1, KISS1R, SLC26A1, FHL1, PLCE1, CACNA1A, SPECC1L, ALDH7A1, DNMT3A, ATRX, GPSM2, RPGRIP1, HSD11B1, PRL, CGB5, HUWE1

Column: IJMM-56-5-05630-Supplementary_Data3.xlsx-therapeutic_targets_for_PCOS-OMIM
Genes (1372): SLC25A15, H4C11, KAT6B, RECQL, TELO2, TMEM107, ANAPC1, SLC2A1, ESCO2, KCNJ6, WDR4, ARSL, PSMC1, SLC6A8, ZNF462, TBC1D20, WT1, TCEAL1, PRKAR1B, TTR, VAMP1, KDM5C, DCAF17, SLC25A24, UVSSA, PCNT, SEC63, SLCO2A1, HMX1, GAMT, GLI3, CD96, AHDC1, HNF4A, RIMS2, RYR1, MID1, CALM2, IFIH1, XIAP, PTCH1, TFE3, GNAQ, WIPF1, APC, TWIST2, NECTIN4, CEP120, CTNND1, TMEM218, PSD, PSMB9, NCAPG2, CHRNB1, ARID1A, SCN3B, EIF2AK1, EDN1, F5, MAX, SPG21, RAF1, MNX1, FBN1, BICRA, HPS3, DGUOK, ITPR1, DLST, CELA2A, VPS13B, WDR37, HPRT1, PSMC3IP, ABCC9, PIGA, BLTP1, TRIM32, PPP2R5D, VPS4A, PERP, FERMT1, MUSK, PREPL, KCNK4, SETBP1, TBCE, SMARCD1, SNTA1, MSH6, ALG5, SLC12A2, SIL1, MCM9, RNASEH2C, ADAR, ZBTB24, SALL1, NFIX, ZNF407, GLRA2, ATAD3A, NIPBL, LIFR, TIMELESS, HADHA, IER3IP1, MYH11, MPZ, ZNF469, ITGA3, LAS1L, EMG1, DNAJC21, KCNJ10, ALG14, LARS2, DES, PI4KA, MAD1L1, XYLT2, TCHH, RBL2, SPN, WDPCP, TNXB, IL6ST, ERCC2, CHAT, TGFBR2, BGN, LOXL1, KMT2A, POMP, CDH19, SON, A1CF, ELF4, TTC8, NUP85, PRR12, HSPA9, TXNL4A, DNASE2, SHMT1, WHRN, MSH5, CDC6, LEMD2, C1S, CLK2, ACTG1, TGFBR1, DPAGT1, RALA, PSMD12, KASH5, CEP152, RAB3GAP2, CDH2, DHCR7, MAST1, SBDS, B9D1, NPHP3, MAP2K1, HCN4, PIBF1, SOX6, GTPBP2, PRG4, JAG1, SPATA22, HAAO, SLC25A10, SPRED1, SMC5, RIT1, SOHLH1, ACTB, NLRP3, BCORL1, CXCR2, FGF9, FAM20A, MYH8, SDCCAG8, KNSTRN, MASP1, CDC45, SMC3, WNT7A, SMS, RRM2B, MLH1, TTF2, TGFB2, EFL1, EHMT1, PRDM10, PRKCSH, SCARF2, NECTIN1, SOX5, CLCNKA, POT1, KIF1A, DMXL2, TMEM216, SEC23B, CFAP418, CASP8, EYA1, COL4A3, OPHN1, CDC42, GNAS, BBS1, PAX2, CFB, TMEM138, RNASEH2B, ZDHHC9, INTU, FASLG, SNRPN, BOLA3, SCN1B, GPSM2, PLCE1, MYO18B, ANKRD17, TMEM260, NLRP12, ARX, SLC25A4, AXIN2, EPG5, EP300, VAX1, CEP295, SLC2A2, MADD, HLA-A, DDX3X, ESR2, CYLD, EGFR, MYO7A, OTX2, FRAS1, SMAD2, H4C5, HHAT, DTNBP1, TBC1D24, NFU1, H1-4, GRIA3, SOX10, CALR, AFF3, COL18A1, SLC16A2, EIF2B2, CLMP, STAT2, FREM2, CHN1, DHODH, CHD7, COLEC11, PDE3A, C12orf57, GP9, BBS10, NPR3, MEOX1, VCAN, ERI1, G6PC3, WNK3, PAK2, UBE3A, UBA1, SLC52A3, DGCR6L, FLCN, TRIM8, PHF6, EDN3, MAPKAPK5, MED25, AKT1, LTBP2, KITLG, FOSL2, FAM20C, SLC4A3, FHL1, RNF2, MBTPS2, LTBP3, QRICH1, SAMD9L, PIGQ, SLC12A3, KCNH2, WRN, HYAL2, NIN, PIK3R1, DNMT3B, ARHGDIA, DONSON, TFAP2B, COPB1, EXT2, COL9A1, TRAIP, PDE6D, CEP104, EED, VPS33A, CEP41, SLC25A21, IL6R, B4GALNT2, SF3B1, VPS33B, PADI3, STRA6, COL9A3, SDHC, PSTPIP1, NOBOX, LSM11, WAS, MRM2, AMH, WDR19, HPS5, ZSWIM7, NHLRC2, SMARCB1, TBX22, ABCC2, SPEN, H4C3, SDHAF2, AMN, NOP10, FLG2, WNT3, FGFR1, PUF60, POU4F1, ANKRD11, POLG2, H3-3B, KANK2, CLDN5, GATA2, ARHGAP31, FTL, CDKN2A, LMOD1, EIF2S3, MAN1B1, SOS1, CRLF1, AIFM1, EIF2AK2, SSNA1, CIB2, CALCR, ACTG2, ASXL2, SLC39A13, C1R, RNASEH2A, TBX1, ZFP37, EMP2, POF1B, IFT172, YY1AP1, ANTXR2, DEAF1, FLNA, CSNK2B, PIP5K1C, SPART, RIPK4, IFT57, FIGLA, NDUFAF6, SPINT2, OBSL1, ALMS1, BCL10, NOTCH1, CLC, GMNN, RFC4, HUWE1, MYBPC1, GON7, GLI2, RBP4, CAV3, CFHR3, CFHR1, TENM3, LRRC8C, SLC33A1, L1CAM, ITK, C14orf39, TIMM8A, PIGF, RBP2, SCN5A, AP1S1, ZFX, MAP3K7, SDHA, CCDC88A, SYT2, MAOA, LYST, BBS4, CDCA7, LARP7, RBM28, BCOR, ATP6AP2, MTX2, DNAJB11, CCND1, GMPPA, BRCA2, PARN, USP7, MANF, TK2, INSR, THOC2, CXCR4, RBBP8, CNTNAP2, CHD3, SLC17A2, LSS, LRP5, TH, SRD5A3, PMS2, ADAMTS17, UPF3B, PALB2, PPM1D, RBMX, SLC25A11, TOGARAM1, KIF15, CFH, JAK2, ZRSR2, ATR, TYROBP, ANK2, COG6, GJB2, SDHD, B3GALT6, CCBE1, OSGEP, NSD2, MEGF8, MAP2K2, LMBR1, SERAC1, C1GALT1C1, STAG2, WDR73, MYH3, SOCS1, RIGI, MAF, LAMA1, GP1BA, HPS4, ZNF526, ATP6V1B2, KCNN3, GDF3, AGK, TWIST1, CNOT1, GLDN, PIGT, HNRNPH2, TMEM237, CHRNA1, LMX1B, THBS2, TKT, AP1G1, POLR1B, DKC1, FREM1, GALE, DNMT3A, KLLN, PRKACA, GATA1, PPP1R12A, SNAP29, SLC2A10, CHN2, CFI, CHD5, SCN10A, ODC1, RAB5IF, LBR, TBX15, RAX, TAF6, CHEK2, GCSH, TCTN1, TWNK, AP1B1, NUP188, RBSN, VLDLR, BACE2, CLK1, CHSY1, YY1, TRDN, ERCC5, HSF2BP, USP9X, ERCC6, PRIM1, SLC26A4, HMGA2, KRAS, SMARCA4, RDH11, RAD51D, SLC30A9, CDH1, CCR2, POGZ, EIF2B4, SMCR8, PIK3R2, PNPLA6, RARB, COL9A2, HYLS1, SEC24D, ARCN1, SLC19A2, KCNJ5, PGAP2, SKI, NOTCH3, DVL1, SCNN1A, ZNF699, SAMHD1, EIF5A, MAB21L2, NEK9, MTOR, MAGED2, BLM, SLC12A1, MDM4, IRX5, WDR1, CHRND, MN1, EXOC3L2, WDR26, WFS1, SERPINB8, CUBN, SDS, ALG8, CHUK, MKS1, SCNN1G, KCNJ1, ANO6, ALG10B, SYCP2L, DIAPH1, RAD21, FAM50A, AMHR2, FGF10, KCNMA1, ISCA1, FGD1, MYO5A, MED1, ADGRG6, SPRED2, BMP4, HOXA1, CCDC28B, YIF1B, EZH2, YIPF5, SMG8, PIEZO2, TBX4, KIRREL1, CCDC22, ZFHX2, FKBP10, FOXC1, NEK1, BRAF, TERT, CEP57, COL27A1, TBC1D7, SLC25A19, ALG10, SMO, EVC2, KAT6A, GRIP1, B4GALT7, SOX4, TP63, SLC30A7, HS6ST2, EIF2B1, ANO1, ANTXR1, POLR1C, SCNM1, OCRL, SCN4A, OGDHL, BBS9, DRG1, MRPS22, AGO2, KDM6A, AARS2, MYMK, MGME1, CNNM4, CREBBP, STAR, BCAS3, FKBP14, SPRTN, MITF, MECOM, MYLK, SMC1A, KCNA1, TGFB3, COMP, DIS3L2, CLCN4, HPS1, ARL3, SLC5A7, HGF, KMT2D, FOXE1, KCNQ1, CCDC32, PPP2R1A, DLG5, MSL3, DIAPH2, SLC19A3, WNT5A, UBE2A, KCNE1, PEX6, EOGT, SLC9A6, PGAP3, SKIC2, SHOC2, INPP5E, PEX1, PISD, OFD1, TXNDC15, KATNIP, HFM1, TREM2, PCGF2, FADS2, TFAM, ERCC8, COL4A4, GH1, LMNA, COG4, BOK, TCTN2, SYCE1, HRAS, TOPAZ1, RAG1, SCT, TAFAZZIN, IFT27, AIRE, ADCY6, ZBTB20, FDXR, CSNK2A1, BBS12, DLX3, ARL6, AGRN, DVL3, CHRNG, FIG4, XK, H3-3A, PLOD2, USH1G, RAB34, TRIP13, SPIN4, DACT1, CDS1, EVC, RAB23, EMILIN1, LZTR1, EBF3, MYH6, UBA2, PMP22, ARNT2, WDR81, ZMYM2, CHD4, RFC1, ZBTB42, BLOC1S3, NAA10, IFT56, PKD2, THOC6, ERAL1, PTH1R, KIAA0753, HARS1, COLEC10, TBXAS1, NUP205, CDC73, MYCN, NBAS, MIF, GDF6, SPECC1L, PITX3, GRHL2, CRIPT, NPHP1, HARS2, AFF4, CENATAC, TP53RK, NAALADL2, RPA1, TCOF1, SH2D1A, SLF2, SLC9A1, SMARCA2, WASHC5, C2CD3, DBR1, HNRNPK, COQ8B, TP53, ALPK1, MCM5, ST3GAL5, PLOD3, GANAB, COLQ, RAD50, PLXNA1, SUZ12, RRAGC, RIC1, NOD2, NLRC4, ESPN, CDH11, SATB1, SMCHD1, DCTN1, BRCA1, TRPV3, LRIG2, OTULIN, OTUD5, ORC4, FAM111A, WAC, IFT54, PSAT1, COL5A1, STAT6, RYR2, PKD1, MEF2C, LIG4, PPP2CA, DYRK1A, SKIC3, KCNE2, COL4A5, PITX2, BNC1, ZCCHC8, ZSCAN10, CC2D2A, OPCML, SCN4B, PIK3C2A, TGM5, LRP2, NOS1AP, EN1, CD46, EIF2AK3, NONO, TRPA1, SPIDR, COL11A1, PAX3, FRYL, NUP107, XRCC2, ARSG, IFT74, ARMC9, HTT, CD70, MPV17, POU3F3, TNFAIP3, SRCAP, EZH1, FOXL2, EDNRB, DGKE, SLC18A3, DZIP1L, MYRF, DAGLA, TET3, KCNH1, POLG, AVPR2, DDR2, SREBF1, SLC34A1, NSMCE3, RAB18, CMC1, DDX11, RBM8A, HOXA13, GPD1L, KIF14, RAB27A, CSNK1D, PHOX2B, POLE, NKX2-5, NPHP4, BBIP1, CTBP1, SEC31A, AP1S2, RNF125, ADH5, CCDC8, BLOC1S5, COL2A1, SALL4, UBR1, TCF4, COL1A1, DOK7, KDM3B, RAB39B, PSMB10, DGCR2, AEBP1, DNM2, TREX1, TET2, DPYSL5, IBA57, FIBP, GPR161, HNF1B, RAPSN, ORC1, PAX1, SPINK5, ALG9, PIGY, FMR1, SAMD9, LAGE3, SMG9, TRPS1, LZTFL1, CACNB2, MDM2, STAT3, AAAS, NR2E3, NRAS, PTPRO, AVIL, PLCB4, ATP8A2, TBL1XR1, ASXL3, GDF5, PIGV, NOTCH2, VPS35L, SLC29A3, CIAO1, TASP1, CASR, IDS, SOX2, MYMX, SIX5, BAP1, PHF8, HDAC8, KMT2E, KAT8, B9D2, WNT10A, MED12, ADGRV1, DAAM2, RAP1GDS1, TBX3, ADAMTS2, HTRA1, A4GALT, CPLANE1, SMARCE1, UNC45A, CDT1, SCN11A, ATP7A, FOXC2, ADAMTS10, SHOX, ADA2, PLAG1, GNB1, MVK, MSL2, MYSM1, NAF1, NF1, TGDS, USH1C, SOS2, PCDH15, SH3PXD2B, ZNF341, POR, SMAD4, THBD, ERCC6L2, STIM1, HDAC9, RTEL1, NEK8, DYRK1B, ACTA2, TKFC, SLC5A3, RAI1, CALM3, SETD2, PVALB, CHD1, SPOP, SMARCAD1, PSMB4, RPGRIP1L, PLOD1, MCM8, CDKN1C, CUL4B, LPIN2, SATB2, PSMB8, TFAP2A, IRF6, NPHS2, GRHL3, LONP1, KCNE3, CASK, PSMG2, BUB1B, HS2ST1, STAMBP, CDSN, PKHD1, DUT, DOCK6, RRAS2, CLCF1, UBR7, CLDN10, GATAD2B, ERF, LARS1, LAMA5, RECQL4, MECP2, PRR4, TMEM231, TPK1, KDM6B, POLR3A, H4C9, ATRX, RC3H1, MKKS, IQCB1, DPF2, FGFR2, CACNA1C, PER3, KCNK9, GP1BB, SLC27A4, HELLS, SLC52A2, BRD4, RPS6KA3, TBC1D8B, RLIM, NAA80, CTSC, SYT1, ROGDI, AKAP9, DGCR6, EPCAM, PKP1, PRKAG2, CHST14, AHI1, POLR1D, PACS1, LAMB2, NBN, DICER1, CSTA, WLS, ADAMTS3, SGPL1, MAFB, PRDM5, POLD1, PER2, PRKN, BSND, OCLN, PLCG2, HLA-B, SIAH1, SIN3A, SMARCC2, ROBO1, C3, MLPH, WNT4, FAT4, NRXN1, PIGN, HROB, ACOX1, CHRNE, SOX18, HPS6, HDC, FAM149B1, ERBB2, GGPS1, ERCC1, CDK10, RPL10, LEMD3, KCTD1, EIF2B3, MYL9, CEP63, SDHB, UBE3B, FOXG1, STK11, SMAP1, NSDHL, CHRM3, IPO8, PIK3CD, ARL13B, ZNF423, SHANK3, ARID1B, FITM2, ROR2, ABHD5, MMP14, NHS, ATP13A2, NUP93, SUFU, CNTNAP1, KIF7, LBX1, GPC3, SLITRK1, MGP, ERCC4, BBS7, GPC4, DCHS1, METTL27, CISD2, LRP4, CRELD1, ORC6, TCTN3, BBS5, POLA1, EBP, NR5A1, SCNN1B, ANAPC7, RAD51C, PPP1CB, VHL, COL13A1, PHGDH, DLL4, BCL11A, KIFBP, BMPR1A, CAP2, CLPP, COL3A1, KMT2C, CUL7, TINF2, USH2A, NUP133, PIGO, MAB21L1, CTU2, TGM3, RBM10, HSPG2, BRF1, RSPO2, KCNJ2, HSD17B4, RAB3GAP1, KCND3, RNF168, CDH23, CNKSR2, CLRN1, PHIP, ATP1A3, EIF2B5, PRKCD, RNF43, CLIP2, BSCL2, ISCA2, STAG3, KYNU, CAPN15, GNB5, CD27, ZC4H2, AKT3, DCPS, SNAP25, ADNP, MRAS, LIG3, CKAP2L, CPE, PDGFRB, KIAA0586, CSPP1, BANF1, VANGL1, CALM1, PTEN, B3GLCT, TMEM67, MBD4, PTPN11, MAPK1, NXN, GLE1, MYO1H, ABL1, RFX6, DPP9, SNRPB, BRAT1, NUP160, GSX2, MEIOB, SRP72, TUFT1, ASXL1, TSPYL1, COL1A2, MAGEL2, DDB1, PCDH12, FSHR, ZEB2, BCS1L, PDGFRA, PPP2R3C, ALG2, USP18, KLHL7, SLC4A4, AP3B1, VSX1, FANCM, ASPH, DSE, NKAP, P4HB, MSH2, HMGB3, CTNNB1, FBXL4, SUCLA2, TBX5, MAGI2, SF1, SLC25A1, UGT1A1, CCND2, YRDC, FADS3, RGS2, NPHS1, NBEAL2, MED12L, ANOS1, SIX1, CLCNKB, GNAI3, DLG1, FADS1, COL5A2, RAG2, DCUN1D1, NOG, PIGL, BLOC1S6, FLNB, FIP1L1, NDN, PRPS1, CEP290, GDF9, PKDREJ, DOCK8, NR2F1, DDX59, DNA2, GNB2, ARID2, TPRKB, CPAP, FBXW4, GATM, HOXD13, SMAD3, FBXW11, KRT14, CARS1, OPA1, AHSG, KANSL1, SCN1A, HPSE2, DCLRE1C, CENPF, CDC42BPB, PMPCB, RINT1, KDM5A, PIK3CA, ERBB3, CCNQ, TMEM270, FLVCR2, ALDH3A2, ZNHIT3, EHHADH, FGFR3, NSMCE2, TYMP, BBS2, PDZD7, MSH4, PQBP1, MYO9A, AP3D1, GLUD1, ATP6V0A2, CASP10, NADSYN1, PBX1, FAS, RBPJ, SUCLG1, NSD1, TAF1, CYP19A1, DCDC2, IGF2, TTC7A, CCDC47, BMP15, SCAF4, TOMM7, CBL
